Paper: PMC8581407
Source: Rummagene, which extracts columns of genes from supplementary tables. Genes are given as human symbols even where the study used another organism, and not in the table's order.

Column: thnov11p9884s12.xlsx-TCGA-GBM-Table_S11A_Differential_expression_analysis_of_immunomodulators_across_clusters_in_TCGA_GBM_cohort_related_to_figure_S18C; thnov11p9884s12.xlsx-TCGA-BRCA-Table_S11C_Differential_expression_analysis_of_immunomodulators_across_clusters_in_TCGA_BRCA_cohort_related_to_figure_S18C; thnov11p9884s11.xlsx-Table_S10-Table_S10_Differential_expression_analysis_of_immunomodulators_between_one_cluster_and_all_other_clusters_related_to_figure_4C
Caption: Supplementary table 11: Differential expression analysis of immunomodulators across clusters in GBM and BRCA  Click here for additional data file
Genes (68): LGALS9 CD80 HAVCR2 BTNL8 TNFRSF14 SLAMF7 LY9 TNFRSF10A CD84 BTN3A1 TNFSF4 CD27 BTN3A3 HHLA2 HAVCR1 TNFRSF13B PDCD1 BTN2A1 VSIR TNFRSF25 TNFRSF13C TNFSF14 CD40 CD276 CD96 CRTAM CTLA4 CD86 TIGIT TNFRSF4 TNFRSF6B BTNL3 TNFRSF10C LTA TNFRSF10D CD28 TNFRSF12A CD48 TNFRSF8 VTCN1 SLAMF8 TNFRSF11B TNFRSF1A BTNL2 TNFRSF1B CD244 TNFRSF10B SLAMF9 NECTIN2 PVR SLAMF6 TNFRSF9 BTLA BTNL9 PDCD1LG2 BTN3A2 CD226 TNFRSF17 TNFRSF21 SLAMF1 TNFRSF11A BTN2A2 ICOS TNFRSF18 BTN1A1 CD274 TNFRSF19 CD160

Column: thnov11p9884s12.xlsx-CGGA-GBM-Table_S11B_Differential_expression_analysis_of_immunomodulators_across_clusters_in_CGGA_GBM_cohort_related_to_figure_S18C
Caption: Supplementary table 11: Differential expression analysis of immunomodulators across clusters in GBM and BRCA  Click here for additional data file
Genes (65): CD276 TNFRSF10A SLAMF8 CD244 TNFSF4 VTCN1 BTN3A2 CD48 BTN3A3 LGALS9 HHLA2 TNFRSF17 TNFRSF12A BTNL9 BTNL8 TNFRSF10C CD84 LTA BTN1A1 ICOS PVR TNFRSF10D NECTIN2 TNFRSF9 TNFRSF18 BTN2A1 TNFRSF13C VSIR SLAMF7 TNFRSF11A PDCD1 TNFRSF1A TNFRSF11B CD40 TNFRSF10B TNFRSF14 TNFRSF4 SLAMF6 TNFRSF8 CD80 TNFRSF19 BTN2A2 SLAMF9 CD28 TNFSF14 CD27 CD226 TNFRSF21 SLAMF1 CTLA4 PDCD1LG2 CD274 BTLA HAVCR2 CD96 CRTAM TNFRSF6B HAVCR1 TNFRSF25 CD86 TNFRSF1B LY9 CD160 TIGIT BTN3A1

Column: thnov11p9884s9.xlsx-Methylation-gene_symbol
Caption: Supplementary table 8: Genomic features differentially altered in each inflammasome cluster compared to all other clusters  Click here for additional data file
Genes (365): RAP1GAP RPS6KA2 RNF39 KCNC4 CENPV RCN1 TPCN1 EBAG9 ZP3 ATP2C2 DDX60L PAX6 PRXL2A EML5 GLIS3 SPTBN1 CACNB3 ADRA2C MYORG LOX PPFIA3 SNX31 ACADS PKIB CCDC78 TNIP2 NIPSNAP3B PTER ELL2 ACTR3C NPB PLAUR FBXL16 TICAM2 VWDE MYADM ABCC3 CEP170B EPHA10 COL19A1 SEMA3E LOXL4 KREMEN2 NSD1 DPYSL5 TACC2 PAMR1 KLLN CD72 GLUL REST ASS1 VASN KIF7 RASSF10 DOK7 IRF6 SHC2 TLE4 SYK MINAR1 GFPT2 NFATC1 P2RY2 B3GNT5 CORIN RTBDN RBMS3 PRSS33 KRT19 HAPLN3 IL17RD XKR8 CHD5 SERPINB9 LRRC56 CRIP3 IQSEC1 FCHSD1 CATSPERZ RPP25 LIN28A TRIL OCIAD2 TAMALIN PLEKHG5 ZAR1 NR4A1 ACTA1 ALOX5 DPYSL4 ZNRF2 C6orf141 PPDPF BSPRY SATB2 TP73 FLOT1 SPINT2 PARVB ME1 ZNF860 CHAC1 RBM24 GULP1 LMO7 SGK1 FRAT1 GPER1 CLSTN1 NPPB GRB10 C2CD4A DENND2D SPATA18 NRDE2 MOCS2 RFX8 NRG1 HFE SETD9 PAH CRIP1 RHOD PRKD2 OSBPL10 UBE2E2 SLC40A1 SOWAHB C17orf107 NCAN PRR15 GRHL2 OSBPL9 DNAH10 GLS2 HRH1 COL13A1 EMP3 SLC35F1 SIDT1 KY FLNB ANKRD53 TAPBP CCNI2 RNF207 SKOR1 OXTR CACNB4 HRH2 SERPINB1 KREMEN1 HTR6 H2AJ CHMP4C ARL15 FAR2 TMEM216 VIPR2 KLF4 KCTD12 HOOK1 PRR18 HCST PLXDC1 MECOM TNXB PARP14 SEC16B KCNB1 TLR2 AMPD3 SLC27A3 ADAM33 DDN CXCR4 C3orf62 GSX2 NOTO PFKP CD302 F13A1 COXFA4L3 MYRIP IER3 GET4 KCTD14 LPCAT2 SPMIP6 TCEA3 EPHX2 TBR1 GRM8 FRAS1 MALL COL9A3 ETV7 PERP ARHGAP24 FHL2 DHRS3 OTULINL RIOX1 SPMIP4 FGF8 CRABP2 HAPLN1 CHST8 IGSF11 TNFRSF1B DNAJA4 AP3B2 COL11A2 DRAXIN B3GNT7 TMEM161A EPC2 ACSL5 SEMA6A TNS3 DENND2C IL1RAP SCHIP1 KIAA1549 TNFRSF10D GALNT3 EFNB2 NRXN1 CCDC177 FES LGR5 SYCE1L ENTPD3 KCNS3 TDRP PDGFB TACC1 TACSTD2 TPK1 BCAT2 ACTC1 QPCT PRIMA1 NBL1 C1RL WWC1 RAC2 ANKRD34A SLC35G2 RARG MEGF8 PTPRA ICA1 LRRC61 SUSD3 COXFA4L2 EPCAM ZFP36 GRAMD2A THBS1 WFDC2 GPRIN2 SLC26A4 LPAR2 PYCARD ANK1 SHISA8 TPPP3 CCDC181 TOR3A CTSZ GLT8D2 WWTR1 CUL1 FAM174B ESRP2 ABCB9 FABP5 SPRN EGR2 PLA2R1 MST1R MRAP2 HDAC4 COL4A3 ISLR2 LGR6 MYO15A STAT6 CNNM4 CPPED1 NUP210 MRPS6 TPM4 SACS AMER3 EPS8L2 ACTG1 HNRNPF CAMKK2 SPACA6 GNMT SIRAL2 RESP18 RASGRP2 CACNA1C NGB HPCAL1 YBX2 SNAI1 LRRC15 PDE4A RNF125 SNX22 RAB32 RASSF5 GSTO2 HAAO SYCP2L ILDR1 HPDL GLB1L2 CPNE8 CHCHD10 TTLL3 WWC2 KLHL35 HK1 PDGFD PDK4 AEBP1 CTNNA2 RBP7 NMNAT3 GALNT4 PLEKHD1 PITPNM1 CPQ KIAA1614 MAP3K8 SYNJ2 SRRM3 GSDMD NFATC4 TSPAN15 HSPA2 BMP8A ATP5MC2 RAPGEFL1 B3GNT4 ADPRH RIN3 LGALS3 AXIN1 ITPR2 GRIA4 G0S2 GPR12 FUT4 HTATIP2 RBP1 MX1 ADAMTS13 LDHA

Column: thnov11p9884s9.xlsx-mRNA-gene_symbol
Caption: Supplementary table 8: Genomic features differentially altered in each inflammasome cluster compared to all other clusters  Click here for additional data file
Genes (458): RALGDS CHEK2 PAX8 PSIP1 ETV4 STAT6 HOXA9 MAP3K6 CASP8 HLA-C APC CHN1 PDGFRA GATA6 REST ZNF521 KLF4 CEBPA DDR1 LTB LMO1 HLA-A LRP5 FANCA COL1A1 CRTC1 EPAS1 SSX1 MYH9 FLI1 DUSP2 REL JAZF1 GAS7 PDCD1 H2BC5 PTPRS CTLA4 HLA-B NFATC2 SOCS3 TERT PMAIP1 PRDM14 BTK MYCN CYSLTR2 CDH11 RHOH PDGFRB PDE4DIP RUNX1 STIL KLF5 CD276 RECQL4 MYO5A FSTL3 PTPRO FCGR2B CCNE1 BTLA ELF3 ESR1 HOXC11 PLCG2 RNF43 PTPRB NUTM1 NRG1 TYRO3 TPM3 INPP4B LCP1 GREM1 H2AC16 JAK3 PIK3CD FURIN MSN CD74 H2AC6 HOXD11 OLIG2 TAP1 CCND2 ALOX12B LCK PHOX2B PREX2 GPC3 H3C7 HOXC13 FLT1 RAC2 SPRED1 SFRP1 CD36 HOXD13 RAD51 CTNNA1 PIK3R1 FOXP1 FOXL2 NKX2-1 PAX5 IL2 ARHGEF28 EPHA5 GATA3 RSPO2 PRSS8 PTPRT ZBTB16 INHA U2AF1 CD22 PDGFB SYK IRS2 INHBA SLFN11 IKBKE MYH11 CDH1 FES KNL1 HGF ZNF703 SOX2 CYP17A1 KEL PLK2 POLQ IGLL5 TLX3 NOTCH3 PTPRC TNFRSF17 MPEG1 EPHA3 TNFRSF14 ID3 NTRK2 COL2A1 KLK2 HDAC1 TNFAIP3 TAL1 TGFBR2 H2AC17 MGAM AURKA NFKB2 MYD88 RUNX1T1 LATS2 H1-5 ZNF217 XBP1 CSF3R APOBEC3B IRF8 TLE2 GAB2 MSI1 RMI2 BCL9L HOXA13 TRIP13 CD70 WAS NDRG1 EPCAM ERRFI1 PGR ATP2B3 TCL1A H1-2 MAML2 CACNA1D DDX4 SCG5 TNFRSF11A MN1 SALL4 PDCD1LG2 NUTM2B EPHB1 H2BC17 POLE AXIN2 ERBB2 MAGED1 FEV NUF2 IRF4 GRIN2A ZNRF3 HOXA11 DDR2 PTPN6 PTPN13 PRSS1 FOXF1 TEK FANCD2 LYL1 SOX9 SLC1A2 RET ERBB4 TMPRSS2 VTCN1 PDK1 KSR2 LRP6 ROBO1 STAT1 AKT3 AFF3 SSX4 TLE4 QKI DKK1 FGF10 TCL1B TSHR ROS1 ATP6V1B2 FYN PTCH1 DUSP9 BRCA1 SSX2 INPP5D TLX1 TFRC PRKD1 TP63 GLI1 PRKN CDKN2A PAX7 PRKCI MET H3C2 XRCC2 PAK3 MLLT11 BRSK1 NEGR1 RUNX2 POLD1 PTK7 MSI2 CBFA2T3 ACSL6 SETBP1 PRDM16 FLT3 MAL VEGFA IRS4 SFRP2 ARHGEF12 RAD54L BCL3 EZR H3C12 HLF ELN SLC34A2 LRRK2 P2RY8 CREB3L1 CD274 IGF2 OMD PRRX1 WIF1 HOXB13 PIK3CG PRDM1 AJUBA FOXA1 TCF12 PC H1-3 WWTR1 PTK6 NTRK1 H3C8 RNF213 RELN EML4 FCRL4 POU5F1 NKX3-1 PAG1 LTK ELF4 CRLF2 ETV6 PRF1 FAS H3C10 PIM1 AR BCL10 SOX17 SOX10 IRS1 TEC BUB1B BLM NTRK3 VAV1 BRCA2 AFDN FAT1 ALK STAT4 SFRP4 SP140 MNX1 ITK CDKN2B SIX1 H1-4 MST1R CENPA NOD1 SNCAIP AURKB EPHB4 PPARG CNTRL H3C3 CBLC HNF1A SERPINB3 H3C4 SDC4 PBX1 BRIP1 POU2AF1 IKZF3 H4C9 FGF14 DKK2 GNA11 GNAS BIRC3 H2BC11 GATA4 SERPINB4 ETV5 SERP2 IKZF1 WT1 DUSP4 EPHA7 ETV1 IL10 ERBB3 LRIG3 IL21R HDAC4 IL7R KLHL6 EZH2 STAT5A LMNA LMO2 KDR DTX1 CARD11 GTSE1 KLF6 SH2D1A ESCO2 MYB DNMT3B ZFP36L1 CXCR4 H2AC11 IGF1 SMARCA1 CHEK1 FNBP1 MECOM ACKR3 PGBD5 LRP1B MKI67 PTPRD H3C1 TENT5C FGF19 FAT4 BCL11A EGFR HOXA3 CANT1 PML HMGA2 SESN3 SLC45A3 CCND1 CD79A PTPRK PCLO SOCS1 JUN DKK4 NFIB HMGA1 MYC H2BC12 LIFR EXT1 CDX2 GATA1 CD58 BCL11B CD28 APLNR FGFR2 GRM3 MEF2B CIITA IRF1 TUSC3 TRAF5 PER1 MYOD1 FGF12 SAMHD1 H3C11 RRAS YAP1 FGFR4 DKK3 TBX3 TPM4 ALB CD79B PTPN2 MEF2C NAPB MUC1 HEY1 SETD7 LPP NFE2 TAP2 CKS1B

Column: thnov11p9884s9.xlsx-Mutation-Driver_gene
Caption: Supplementary table 8: Genomic features differentially altered in each inflammasome cluster compared to all other clusters  Click here for additional data file
Genes (34): ZFHX3 CIC KRAS PIK3CA FBXW7 ATRX NAV3 AHNAK2 KMT2D HLA-B PLEC FGFR2 APC SYNE1 HRAS CTCF CDKN2A KIT PIK3R1 LRRK2 CDH1 KMT2C GATA3 ARID1A TP53 PPP2R1A SPOP HUWE1 IDH1 VHL BRAF RNF43 NOTCH1 PTEN

Column: thnov11p9884s5.xlsx-Table_S4B-Table_S4B_Differential_expression_of_141_inflammasome-signaling-related_genes_between_tumor_and_paired_normal_tissure_in_each_tumor_type_related_to_figure_1C; thnov11p9884s2.xlsx-Sheet1-Unnamed_1
Caption: Supplementary table 4: Enrichment or deletion of inflammasome-signaling-related gene sets and differential expression of 141 inflammasome-signaling-related genes  Click here for additional data file
Genes (141): PCED1A DYNC2H1 CD226 MID1 SCN3A SOD2 CASP5 CSF1 LAMTOR3 RND1 AIM2 NLRP12 ZNF608 AP5M1 NLRC4 KLF11 HOXD13 TNFRSF1B CH25H SELP CAMK2B ESR1 IFT46 PHKA1 POLR3K ZNF512B COX5B SAMD3 NLRC5 SLC7A11 EHD2 TIFA TBC1D9 PLCG2 BID NXPE4 CTSH BCL9L ACTL6A IGSF3 MAP3K8 TNFAIP2 LRMDA IL6 SERPINB2 CTSW LIM2 PPIP5K1 MAPKAPK3 PIM1 FMO1 B3GAT1 NLRP2 PPP1R12B GNAQ TRAPPC12 MRPS27 PYCARD NLRP6 NFKBIZ LACC1 SOCS3 TXK FASLG RGS11 NFATC2 PDE4B STX11 ALG9 TNIP1 CERS2 IL33 PTGER4 TAS1R3 RAB32 IFI16 CAPZA2 PROKR1 MEFV SC5D GPR171 IRF5 NFKB2 NFKBIE ELF3 EREG NPY1R CXCL1 UBR1 VCAM1 OSMR CYBRD1 ZC3H12A CASP4 TMEM260 RMDN1 HS3ST2 RNF214 BTN1A1 NAIP IFNAR2 FKBP5 CD247 SULF2 FARP2 CCL2 NLRP1 ARHGAP27 CDCA2 FAM219A NLRP3 FBXO31 BACE1 ASCL2 ATP10D ADAM17 TMEM267 LSM4 SLC11A2 STEAP4 CCL20 SLC5A1 CHL1 BACH1 BCL3 CXCR6 SLAMF8 CERS5 TMEM25 PTGS2 ACTR3B BLOC1S6 TLR2 NLRP7 KLRB1 NNT THY1 GBP6 SELE SLAMF1 CNBD2
